Source: Rummagene, which extracts columns of genes from supplementary tables. Genes are given as human symbols even where the study used another organism, and not in the table's order.

Genes (22): CD4, HLA-A, LAMP1, PDPN, CD34, PTPRC, MPO, CD8A, CD14, SMN1, CR2, NCAM1, PECAM1, KRT14, GZMB, CD68, CD274, IFNG, ICOS, CD3E, THBD, FOXP3
Column: nihpp-2024.05.31.596861v1.nxml--PCF_Antibody

Paper: PMC11185514
